Paper: PMC12283745
Source: Rummagene, which extracts columns of genes from supplementary tables. Genes are given as human symbols even where the study used another organism, and not in the table's order.

Column: mmc2.xlsx-LU120-hgnc_symbol
Genes (216): ADCY7, ALDH1A3, ALDH1L2, AMPD1, ANKRD33, ANKRD36C, ANKRD37, ANTXR2, ATF3, ATP13A3, ATP4A, ATRNL1, B3GNT6, BEST3, BPIFA2, BRI3BP, BRS3, BTG2, CASP10, CCNL1, CD164L2, CD68, CD70, CD83, CDKN2AIP, CHL1, CMTM4, COL7A1, CP, CPM, CREB5, CRYAB, CSRNP1, CST2, CXCL10, CXCL2, CXCL3, CYP1A1, DAB2, DNAJB4, DUSP1, DUSP10, EBI3, EDN1, EFNA1, EGR1, EGR2, EGR3, EGR4, EID3, ERP27, ETS2, ETV4, FABP4, FAM13B, FAM43A, FBXO39, FIBCD1, FLNC, FLRT1, FOS, FOSB, FRAT1, FUT3, FUT6, GATA6, GCLC, GCNT3, GEM, GOLGA7B, GPR50, GPR68, GRM3, GSTK1, H1-4, HES1, HSPA6, IER2, IFITM2, IFNE, IFNL1, IFNL2, IFNL3, IGIP, IGSF9B, IL6, INHBB, IQCN, ITGB2, ITPKC, JAK3, JUN, JUND, KDELR3, KIAA0040, KIF21B, KLF11, KLF2, KLF6, KLHL15, KLHL5, KRT76, KRTAP4-8, LDB2, LEMD1, LFNG, LGI1, LPIN2, LYPD1, MATN2, MCL1, MCTP1, MEX3B, MIDEAS, MRGPRG, MUC3A, MUC5B, MYC, MYEOV, NAP1L5, NCCRP1, NCOA7, NFKBIZ, NGB, NOCT, NOS3, NPBWR1, NR4A1, NR4A2, NR4A3, NT5E, NTN4, NUAK1, OLFML2A, OR13A1, OSGIN1, OSR2, OTUB2, PDE4C, PELI1, PER2, PLEKHF2, PLP2, PLXNA4, PMAIP1, PMEPA1, PNRC1, POU3F1, PPP1R14A, PPP1R15A, PSG3, PSG9, PTAFR, PTGES, RAB37, RAP2B, RAPGEF3, RASGEF1B, RBM3, RGS2, RHOB, RND3, RNF39, RNLS, S100A2, S100A9, SERPINF2, SGCD, SIK1, SLC22A31, SLC23A3, SLC25A25, SLC30A10, SLC5A7, SMAD7, SMIM5, SNAI2, SOCS3, SPATA31A1, SPATA31A3, SPATA31A5, SPATA31A6, SPATA31A7, SPHKAP, STEAP2, SYNGR3, SYNPO, SYTL5, TAF9B, TCIM, TENT5A, TGFB2, TGM2, TH, THBS1, TMC1, TMEM156, TMEM59L, TMEM95, TNC, TNF, TNFAIP3, TP53I3, TPK1, TRIB1, TRIB3, TUBA1A, UGT2A1, VSNL1, WEE1, WNT10B, WWC2, ZFAND5, ZFP36, ZNF124, ZNF750

Column: mmc2.xlsx-LU211-hgnc_symbol
Genes (1047): ABCA1, ABCC1, ABCC10, ABCC2, ABCC6, ABHD2, ABHD3, ABHD4, ACER2, ACLY, ACSL4, ACSL5, ACTN1, ACTR1A, ADAM2, ADAMTS4, ADAMTS6, ADCY6, ADCY7, ADGRL1, ADM, ADO, ADORA1, ADRA1D, ADRA2A, AEBP1, AGO1, AGPAT3, AHCYL1, AIFM3, AJAP1, AK4, AKAP11, AKR1B1, AKR7A3, ALDH1A3, ALDOC, ALOX12B, ANGEL1, ANGPTL2, ANGPTL4, ANKRD13B, ANKRD37, ANKRD52, ANKRD61, ANKS1A, ANKS1B, ANXA4, AOC1, AOC2, AOX1, APBB2, APOL3, APOL6, AQP12A, AQP12B, AQP2, AQP5, AREL1, ARG2, ARID1A, ARID5A, ARL4A, ARLN, ARMC3, ARMC9, ASPHD1, ASPNAT, ASTN2, ASXL2, ATF3, ATF7IP, ATP13A2, ATP13A3, ATP6V0A4, ATP6V1C2, ATP8B2, ATP9A, B3GNT6, B3GNT9, B4GALNT2, B4GAT1, BARX1, BAZ1B, BCAS1, BCL9L, BEND3, BGN, BHLHE22, BHLHE40, BIN1, BLOC1S3, BLTP3A, BMP7, BMPR1B, BNC2, BNIP3, BNIPL, BPIFA2, BRD3, BRINP1, BRINP3, BRSK1, BTG1, BTG2, BTRC, C12orf56, C12orf71, C1QTNF3, C1orf198, C1orf74, C22orf23, C2CD2, C2orf42, C5orf22, CA2, CA9, CABP4, CACNA1B, CACNA1S, CACNA2D2, CACNG4, CALHM2, CAMK1, CAMK1D, CARNMT1, CASKIN1, CASP1, CASTOR2, CBARP, CBX5, CBX6, CC2D2B, CCDC134, CCDC178, CCDC68, CCDC71, CCDC71L, CCDC78, CCDC9B, CCNL1, CCNT1, CD274, CD37, CD70, CD99L2, CDC14B, CDC42BPA, CDH10, CDH11, CDH24, CDK14, CEL, CEMIP2, CENPW, CEP104, CFAP126, CFAP276, CFAP45, CFAP96, CHAC1, CHAMP1, CHD8, CHMP7, CHPF, CHPF2, CHRM2, CHSY3, CHTF8, CHUK, CILP2, CIMAP1D, CIMIP2A, CITED2, CKMT2, CLCC1, CLEC16A, CLEC2B, CLIP2, CLK1, CLOCK, CLSTN3, CLXN, CMTM4, CNOT6, COL15A1, COL1A1, COL5A2, COXFA4L2, CPEB1, CPNE4, CPSF2, CPT1C, CRB1, CRISPLD2, CSRNP1, CST4, CSTF2T, CUL5, CXCL2, CXCL3, CXCR4, CXorf38, CYB561D1, CYGB, CYP1A1, CYP1B1, CYP24A1, CYREN, DAB2, DACT1, DCBLD2, DDIT3, DDIT4, DDR2, DDX20, DDX60L, DEFB4B, DENND11, DENND2A, DISP2, DLG4, DLX2, DMKN, DMXL2, DNAH11, DNAJC28, DOCK10, DOCK11, DOK5, DOK6, DOLK, DPP9, DSCAM, DST, DSTYK, DUSP1, DUSP10, DUSP2, DUSP5, DYNC1H1, DYNC1LI2, DYRK3, EBF3, EBF4, EDEM3, EDN1, EDN2, EEF1A2, EFHC2, EFNA1, EFR3A, EFR3B, EGLN3, EGR1, EGR2, EGR4, EHD3, EIF4G3, EIF5AL1, ELFN1, ELMO2, ELMOD3, EMP1, EMX2, ENG, ENO2, ENOX1, ENTPD3, ENTPD4, EPB41L4B, EPG5, ERCC4, ERICH2, ERO1A, ERRFI1, ERVV-2, ESAM, EXOC8, EXTL3, EYA3, EYS, FABP12, FABP4, FADD, FAM149A, FAM153A, FAM162A, FAM171B, FAM177B, FAM222B, FAM78B, FANCF, FAP, FAXDC2, FBN1, FBXL16, FBXL18, FBXO10, FBXO28, FBXO30, FER1L5, FFAR4, FGFR1, FGFR3, FHIP2A, FHOD1, FIBCD1, FILIP1L, FKBP10, FLNA, FLRT2, FN1, FOS, FOSB, FOXA3, FOXJ1, FREM2, FRK, FRMD4B, FUOM, FUT8, FXR2, FYCO1, FYN, GABRD, GADD45B, GALK1, GALM, GALNT10, GALNT5, GAPDH, GARIN4, GCC1, GCLM, GCN1, GDA, GDAP1L1, GDE1, GDF11, GIGYF2, GLCCI1, GNA12, GNB3, GOLM2, GPAT4, GPC2, GPI, GPR78, GPR85, GPSM1, GRAP, GRAPL, GREM2, GRIA3, GRIN2C, GRM7, GSTT2, GTF2E1, GTF3C1, GUCA2A, GULP1, GXYLT1, H2AC25, H2AC4, H2BC9, H3C14, H3C15, H3C2, HAGHL, HARS2, HBEGF, HCAR2, HCFC1, HCLS1, HEATR5A, HERPUD1, HGF, HIC1, HIF1A, HIF1AN, HIF3A, HILPDA, HIP1, HIPK2, HK2, HKDC1, HMGA1, HMGXB3, HOATZ, HPS6, HSP90B1, HSPA4, HSPA5, HSPA6, HSPG2, HTR1B, HTR1D, ICOSLG, IER2, IFFO1, IGFBP5, IGIP, IKZF3, IL22RA1, IL23A, IL33R, IL36B, IL36G, INHBB, INPP4A, INSL3, INSR, INTS2, INTS5, IPO13, ITGAV, ITPKC, IWS1, IZUMO4, JADE2, JAK3, JCAD, JUN, JUND, KANK2, KAT2B, KBTBD6, KBTBD7, KCNA7, KCNAB2, KCNK12, KCP, KCTD11, KCTD2, KDM4A, KIAA0232, KIAA0513, KIAA0586, KIAA1549, KIF1C, KIF26B, KIF3C, KIF9, KIFBP, KISS1R, KLC2, KLF2, KLF4, KLF6, KLHL41, KLHL5, KMT2D, KPNA1, KPNA6, KRT13, KRT24, KRTAP1-5, KRTAP3-1, KRTAP9-1, L3MBTL3, LACC1, LAMC1, LARP1, LARP4, LCMT2, LDB2, LDHA, LEPROTL1, LETM2, LGALS7, LGALS7B, LGMN, LHFPL2, LIG4, LIMD1, LIMK1, LIPN, LMTK2, LOXL1, LOXL2, LPIN1, LPXN, LRP12, LRP5, LRRC20, LSAMP, LUZP1, LZTR1, LZTS3, MACIR, MAFF, MAN1A1, MAP1B, MAP2, MAP3K10, MAP3K19, MAP3K8, MAPRE3, MAST2, MAST3, MBL2, MED1, MEGF9, MELTF, MEX3A, MEX3B, MGLL, MIB1, MICU3, MIEF1, MIMS1, MINPP1, MLF1, MLXIP, MLYCD, MMP15, MMP21, MMP7, MMRN1, MNMIP1, MNS1, MOB1B, MOB3C, MORN4, MT1X, MTOR, MUC15, MUC4, MUC5AC, MXI1, MYO18A, MYO1B, MYRF, NAA25, NAA30, NACC1, NACC2, NALF2, NAPEPLD, NAT1, NATD1, NBPF26, NCDN, NCEH1, NCF2, NCMAP, NCOA7, NCS1, NDRG1, NDST2, NEK9, NES, NFIC, NFIL3, NFKBIZ, NHERF2, NIPAL3, NLGN2, NLK, NME4, NNAT, NPTXR, NR4A1, NR4A2, NR4A3, NRAP, NRARP, NRCAM, NREP, NRP1, NSUN3, NT5DC3, NTN4, NTNG1, NUDT19, NUFIP2, NWD2, ODAD1, OLFM2, OLFM4, OLFML3, OPA3, OPRD1, OPRL1, OR13A1, OSR2, OTUD4, OVOL1, P2RX5, P3H4, PACC1, PAEP, PALLD, PALM2AKAP2, PALS1, PANK4, PANX1, PARP12, PARS2, PAX1, PCARE, PCNX3, PCP4L1, PCSK7, PCYOX1L, PDCD1LG2, PDCL2, PDE4DIP, PDE7A, PDIK1L, PDK1, PDP2, PET117, PEX12, PFKFB3, PFKFB4, PGF, PGGHG, PGLYRP1, PGS1, PHETA1, PHF8, PHKA1, PHLDB1, PHLPP2, PIEZO2, PIGA, PIK3C2B, PIKFYVE, PIP4K2A, PIP5K1C, PKNOX2, PLA2G4C, PLAUR, PLCB4, PLEKHA6, PLEKHA8, PLEKHS1, PLOD1, PLOD2, PLP1, PLXNA1, PLXND1, PMAIP1, PNCK, PNLIPRP3, PNMA1, PNPLA6, PNRC1, POGK, POMGNT1, POTEF, POTEI, PPFIA4, PPM1K, PPP1R12B, PPP1R15A, PPP1R3D, PRCD, PRDM1, PRKG1, PRR14L, PRRC2B, PRRX1, PRTN3, PSG3, PSME4, PTAR1, PTGER4, PTGR1, PTPN11, PTPRN, PUDP, PYCR1, PYGO2, QNG1, QSER1, RAB11FIP4, RAB27B, RAB3B, RAB6B, RALGAPA2, RALGAPB, RAMP1, RANBP2, RANBP6, RASGRF2, RASL12, RASSF6, RAX, RBM3, RCBTB1, REEP3, RELL2, RENBP, REPIN1, RFTN2, RGCC, RGL3, RGMB, RGS2, RHOB, RHOBTB1, RHOBTB3, RIMBP3, RIMBP3C, RIMKLA, RIMS3, RIOX1, RIPOR3, RND3, RNF121, RNF146, RNF148, RNF150, RNF216, RNF6, ROPN1L, RPL10L, RPTOR, RPUSD2, RRBP1, RRM2B, RTL10, RUNX1T1, RUSC2, S100A8, S1PR2, SAMD4A, SBK3, SCCPDH, SCNN1B, SCNN1G, SDC2, SDC3, SEL1L3, SEMA4C, SEMA4F, SEMA4G, SEMA6A, SEMA6B, SEPSECS, SETD7, SEZ6L2, SFTA2, SH2B3, SH2D2A, SH2D5, SH3D19, SH3PXD2B, SHANK3, SHISA4, SHROOM1, SHROOM3, SIPA1L1, SIPA1L3, SIX4, SKAP2, SLC12A8, SLC1A2, SLC23A2, SLC25A25, SLC25A44, SLC26A4, SLC28A3, SLC29A3, SLC2A3, SLC30A10, SLC34A2, SLC35E2B, SLC35F6, SLC37A3, SLC38A12, SLC38A7, SLC39A11, SLC40A1, SLC41A1, SLC43A2, SLC45A4, SLC4A7, SLC6A12, SLC6A8, SLC6A9, SLCO5A1, SLITRK5, SLX4IP, SMCR8, SMG8, SNAI1, SNX19, SOCS3, SOCS4, SOCS7, SORBS1, SOWAHC, SOX9, SPARC, SPDYC, SPECC1L, SPOCD1, SPR, SPRR2D, SPRR2F, SPTLC2, SRCAP, SRPK1, ST3GAL2, ST3GAL5, ST8SIA6, STAG3, STARD13, STAT4, STIM1, STIMATE, STK39, STRIP1, STRIP2, STS, STX11, SUN3, SYNE4, SYNGR4, SYNM, SYT16, SYT8, SYTL2, SYTL5, TACC1, TACR1, TAF8, TANC1, TAOK2, TARS2, TBC1D13, TBC1D16, TBC1D24, TBXAS1, TCAF2, TCF15, TCF23, TDRKH, TEAD2, TEP1, TESK2, TEX54, TGFB2, TGFBR3L, TGM1, TGOLN2, THSD7A, THUMPD1, TICAM1, TIGAR, TIGD2, TIGD6, TMC5, TMEM106B, TMEM138, TMEM140, TMEM150A, TMEM151A, TMEM156, TMEM164, TMEM181, TMEM213, TMEM229B, TMEM245, TMEM25, TMEM33, TMEM38A, TMEM70, TMEM95, TMOD1, TMT1A, TMTC4, TNFRSF10C, TNFSF9, TNPO1, TNRC6A, TNS3, TOPAZ1, TOR1B, TP53BP1, TPCN1, TRAM2, TRAPPC14, TREM1, TRIB1, TRIB3, TRIM22, TRIM23, TRIM27, TRIM4, TRIM54, TRIM56, TRIM62, TRIO, TRMT1L, TRPV3, TRRAP, TSLIG3A, TSPAN15, TSPAN5, TTC38, TTC39A, TTC7A, TTLL4, TUBGCP4, TULP2, TWIST1, TXLNA, TXNIP, TXNRD1, UBE2H, UBE2QL1, UBQLN2, UBR4, UCP2, UFSP2, UNC5C, UNC5D, UNKL, UPK1A, UPP1, URGCP, USB1, USP27X, USP46, VAT1, VAV2, VCPIP1, VEGFA, VSIG2, VSNL1, VSTM2L, VWF, WDCP, WDR24, WDR36, WDR37, WDR55, WDR7, WDR93, WEE1, WFS1, WNK1, WNT11, WNT3, XKR8, YOD1, YTHDF1, YTHDF2, ZBBX, ZBED4, ZBED8L, ZBTB3, ZBTB39, ZBTB40, ZBTB41, ZBTB6, ZC3H7B, ZC3HAV1, ZDHHC14, ZDHHC9, ZEB2, ZFHX2, ZFP14, ZFP36, ZFYVE26, ZFYVE28, ZKSCAN1, ZKSCAN2, ZKSCAN3, ZKSCAN4, ZKSCAN5, ZMAT3, ZNF114, ZNF117, ZNF132, ZNF136, ZNF14, ZNF142, ZNF155, ZNF165, ZNF2, ZNF225, ZNF229, ZNF234, ZNF253, ZNF254, ZNF260, ZNF281, ZNF284, ZNF302, ZNF319, ZNF341, ZNF354C, ZNF37A, ZNF397, ZNF416, ZNF417, ZNF436, ZNF48, ZNF501, ZNF507, ZNF510, ZNF526, ZNF555, ZNF566, ZNF574, ZNF578, ZNF587, ZNF606, ZNF608, ZNF619, ZNF623, ZNF625, ZNF629, ZNF646, ZNF669, ZNF680, ZNF689, ZNF691, ZNF74, ZNF740, ZNF746, ZNF750, ZNF772, ZNF775, ZNF786, ZNF79, ZNF799, ZNF813, ZNF827, ZNF844, ZNF91, ZNF92, ZNFX1, ZSCAN2, ZSCAN20, ZSCAN21, ZSCAN29, ZSCAN31, ZSCAN32, ZSWIM1, ZSWIM3

Column: mmc2.xlsx-LU450-hgnc_symbol
Genes (342): ABHD4, ACER3, ACP7, ACSL1, ACSS2, ACTMAP, ADAMTSL4, ADD2, ADGRL1, AK3, AK7, AKR1B1, AKR1C1, ALDH1A2, ALDH3B2, ALOX12B, ALOX15B, AMIGO2, AMOT, AMPD3, ANKRD2, ANTXR2, AP5B1, APOBEC3B, AQP1, ARHGDIG, ASCL2, ASIC3, ASS1, ATF3, BAMBI, BCL7A, BCL9, BCORL1, BEX4, BICDL1, BICDL2, BTNL9, C1R, C1S, C20orf204, C2CD4C, C3, C3orf18, CABCOCO1, CABLES2, CACNA1E, CAPN9, CASTOR2, CAVIN2, CCDC152, CCDC166, CCDC185, CCDC188, CCDC9B, CD247, CD5, CD6, CDHR3, CES1, CFAP210, CFB, CIB4, CLDN10, CLDN11, CLDN9, CLTRN, COL16A1, CP, CPD, CRYAB, CSTB, CTCFL, CTIF, CXCL10, CXCL11, CXXC5, CYGB, CYP1A1, CYP2D6, CYP51A1, CYTH4, CYTIP, DACT3, DAGLA, DCN, DENND1A, DHCR7, DNAJB1, DNAJB5, DOCK4, DTX4, DUSP1, E2F7, EBF4, EDARADD, EGR3, EHF, EML1, ENTPD3, EVPLL, EXOC6B, FADS1, FAM25C, FAM81B, FASN, FBXO6, FDFT1, FDPS, FGF7, FHIP2A, FOS, FOSB, FOXO4, FOXQ1, FREY1, FRMD6, FTH1, FTL, FZD2, GADD45B, GAL3ST2, GARIN4, GAS6, GCLC, GCNA, GDF15, GIMAP7, GK, GLDN, GLTP, GM2A, GPR153, GSDMA, H1-4, H2AC16, HBEGF, HDAC11, HEATR4, HES2, HIP1, HMGCR, HMGCS1, HOXA7, HOXB2, HOXB3, HOXC4, HP, HSPB7, HTR2B, HTRA1, IDI1, IGDCC4, IGFN1, IGSF22, IKZF1, IL10RA, IL16, IL21R, IL2RG, IL33, INSIG1, ITGB2, JAK2, JARID2, JUN, KCNA7, KCNC3, KIFC3, KISS1, KLF2, KLF4, KLHL24, KLRG2, KNDC1, KRT4, KRTAP4-8, KRTAP4-9, KYNU, LAMA4, LAMC2, LAPTM4B, LCP1, LDLR, LIPG, LMNTD2, LRP6, LRRK2, LRRTM1, LSS, LTBP2, LURAP1L, LYG2, MAN1C1, MATK, ME1, MEI1, MESP1, MFSD2A, MGAT5, MMP1, MMP10, MMP15, MMP17, MMP25, MSMO1, MVB12B, MVD, N4BP3, NAMPT, NAP1L2, NATD1, NCOA1, NEU4, NFATC4, NOXA1, NPBWR1, NR4A1, NRN1L, NSMAF, NTHL1, NTS, NXF3, OSBP2, OVOL1, P2RX4, PANK3, PCDH1, PCP4, PDP1, PDP2, PDX1, PEG10, PI3, PIK3R3, PKIG, PLA2G4D, PLA2G4E, PLA2G4F, PLEKHG5, PLPP3, PNPLA5, PPP1R15A, PPT2, PRDM16, PRSS22, PSG9, PSTPIP1, PTPRC, PTPRZ1, PYY, RAP1GAP, RASL12, RFLNA, RGS2, RHOB, RNF39, ROS1, RTKN2, RUNDC3A, S100A12, S100A9, S1PR2, S1PR5, SBF2, SBK3, SCD, SCN1A, SELPLG, SEMA3E, SEPTIN3, SERPINB9, SERTAD2, SH2D2A, SH2D3C, SHISA4, SHROOM1, SIX4, SLC16A13, SLC16A6, SLC16A8, SLC26A9, SLC2A4, SLC2A6, SLC46A3, SLC5A7, SLC6A14, SMTN, SORL1, SOX9, SPATA25, SQLE, SRGAP3, ST6GALNAC2, STEAP2, SULT2B1, SUSD4, SYT17, TBC1D10C, TBC1D26, TCEA2, TDRKH, TFF1, TFF3, TGFA, TGFBI, THBS2, THSD7A, THY1, TINCR, TLR2, TM7SF2, TMC1, TMEM132A, TMEM154, TMEM270, TMEM86A, TNFAIP6, TNFRSF19, TNFSF12, TP53INP1, TPPP3, TREML2, TSC22D3, TSKU, TSPAN8, UCN2, ULK1, UPK2, VWF, WAS, WFDC5, WIPI1, YBX2, ZCCHC24, ZFP36, ZNF117, ZNF280A, ZNF286A, ZNF319, ZNF385A, ZNF497

Column: mmc2.xlsx-LU481-hgnc_symbol
Genes (332): ACSS1, ACSS2, ACTA2, ADAM8, ADCY3, ADCY5, ADGRE2, ADH1C, ADH7, AKR1B10, AMY2B, ANKRD34B, ANLN, AQP5, ARL5C, ASPHD1, ASPM, ASPSCR1, ASRGL1, ATF3, ATP6V0D2, ATP6V1C2, ATP8A1, AURKA, B3GALT5, BAAT, BAMBI, BCO2, BDH2, BMAL2, BMPR1B, BPIFB1, BRSK2, BTBD19, BUB1, BZW1, C11orf52, C6orf118, CACNG3, CACNG4, CALML5, CAMK1D, CARTPT, CBY2, CCDC183, CCNE1, CCNF, CCNL1, CD247, CD68, CDC20B, CDC25B, CDC6, CDCP1, CDH3, CDIP1, CENPE, CFAP119, CFAP69, CHADL, CHIA, CHST6, CIMIP1, CKB, CLCF1, CLIP1, CLMP, CLXN, COL18A1, CPNE5, CRACR2B, CRIP2, CROT, CRYAB, CRYM, CXCL2, CXCL3, CXCL8, CXCR4, CYP1B1, CYP24A1, CYP3A5, CYP4Z1, DEPDC1, DHRS3, DKK1, DLL4, DNAAF6, DNAJB1, DNAJC22, DOCK4, DRC1, DTHD1, DUSP1, DUSP6, DYSF, EDN1, EFHC1, EGR1, EGR2, ELAPOR1, ERO1A, EVI2B, FA2H, FAM3D, FAM43B, FBN1, FFAR4, FGF1, FKBP7, FOS, FOSB, FOXJ1, GABRP, GADD45G, GALNTL6, GARIN4, GATA5, GATA6, GJA3, GSTA1, GSTA3, HABP2, HASPIN, HCAR2, HERC5, HK2, HMMR, HOXB2, HSD17B14, HSPA1A, HSPA1B, HSPA6, IDI1, IER2, IGFBP7, IGSF8, IL1RN, IL24, IL2RG, IQCN, IQGAP2, ITGA11, ITGA2, ITGA3, ITGA5, ITPKC, JUN, JUND, KCNK12, KIF14, KIF9, KLF2, KLF4, KLF6, KLHL29, KLK3, KNG1, KRT4, KRT81, KRTAP1-1, KRTAP3-1, KRTAP4-4, KRTAP4-8, LAIR2, LAMP3, LBH, LEPR, LFNG, LGR6, LHPP, LHX5, LIPG, LOX, LOXL2, LPA, LRATD1, LYN, LYPD5, LYPD6B, MAFF, MAGEC1, MAP1A, MAP3K20, MARCKSL1, MCF2L, MCM10, MICAL2, MKNK2, MLKL, MLNR, MMP12, MMP24, MMP7, MORN5, MS4A10, MSMO1, MT1F, MUC19, MUC5AC, MYADM, MYL3, NCMAP, NDRG1, NEDD9, NFE2, NFKBIZ, NOD2, NPY1R, NR3C2, NR4A1, OR51E1, OR8S1, ORC1, OSR2, OVCH2, P2RX5, PAM, PANK3, PCP4L1, PDE4C, PDZK1, PER3, PHLDB2, PIEZO2, PIGR, PIP, PITPNC1, PLEKHB1, PLIN2, PLK3, PLPP5, PLXNB1, POLQ, POMC, PORCN, PPP1R15A, PRLH, PRTN3, PTAFR, PTPRG, PTPRQ, RAB29, RAB3IL1, RACGAP1, RASSF10, RASSF5, RGS20, RND1, RNF125, RP1, RRAGD, RSRP1, S100A9, SACK1A, SACK1D, SAMHD1, SCD, SCGB2A2, SCGB3A1, SCNN1A, SEMA4A, SEPTIN3, SERPINB11, SEZ6L2, SH2D3C, SH3BGRL2, SHCBP1, SHOX2, SLC16A11, SLC17A4, SLC2A5, SLC31A2, SLC40A1, SLC44A4, SLC7A13, SLC9A4, SLCO4A1, SMC2, SMTN, SOX4, SOX9, SPOCK2, SPON2, STC2, STMND1, STRIP2, SYBU, SYT8, TBL1X, TBXAS1, TCIM, TDO2, TFF3, TGM2, THBS4, TIGAR, TMCO5A, TMEM45B, TMEM88, TMPRSS2, TNC, TNFAIP3, TNFRSF1B, TOPAZ1, TP53INP2, TPSD1, TREM1, TREML2, TRIB1, TRIB3, TRPV3, UGT2B11, UGT2B17, UGT2B28, UGT3A2, VENTX, VSTM2L, VTCN1, VWA2, WEE1, WIPF1, WNT2, WNT9B, XDH, ZBBX, ZFP36, ZFP36L1, ZMYND10, ZNF365, ZP2, ZPLD1

Column: mmc2.xlsx-LU554-hgnc_symbol
Genes (926): A2ML1, A4GALT, ABCA1, ABCA5, ABCC6, ABCG2, ABO, ACBD7, ACOT11, ACSM5, ACSS2, ADA, ADAM17, ADAMTS14, ADAMTSL4, ADAP2, ADARB2, ADCY3, ADCY7, ADCY8, ADGRF4, ADGRG6, ADGRG7, ADH1A, ADH1C, ADIRF, ADM2, ADRB2, ADTRP, AFP, AGPAT2, AHNAK2, AHR, AJUBA, AKAP12, ALDH3A1, ALOX15B, ALOX5AP, ALPI, ALPK1, AMACR, AMZ1, ANGPT4, ANKRD22, ANKRD33B, ANKRD9, ANO4, ANOS1, ANXA1, ANXA2, ANXA3, APCDD1, APOBEC3C, APOBEC4, APOM, ARAP2, AREG, ARHGAP5, ARHGEF15, ARHGEF4, ARL4C, ASNS, ASPH, ASZ1, ATAD3C, ATP1B2, ATP2A3, ATP6V0D2, ATP6V0E2, ATP6V1E2, ATP8B3, AZGP1, B3GNT9, B4GALT1, BACE1, BACH2, BAIAP3, BANP, BCAM, BCL9L, BCORL1, BDNF, BFSP1, BHLHA15, BHLHA9, BHLHE40, BIRC3, BMERB1, BMP4, BMP6, BORCS7, BTBD17, BTG2, C17orf78, C19orf33, C1S, C1orf210, C6orf118, C8B, C8orf34, C9, CA12, CACFD1, CACNA1A, CACNA2D1, CALU, CAMK1D, CAMK2B, CARNS1, CASP8, CBL, CCDC154, CCDC196, CCDC68, CCDC73, CCDC74B, CCDC9B, CCIN, CCL16, CCL19, CCL22, CCL5, CCND1, CCND2, CCNO, CCR8, CCRL2, CD24, CD34, CD37, CD3D, CD44, CD55, CD68, CD74, CD82, CD86, CD9, CD93, CDA, CDC42EP5, CDKAL1, CDKN1A, CDKN2B, CEACAM1, CEACAM21, CEACAM3, CEACAM5, CEACAM6, CEACAM7, CEACAM8, CEBPG, CELA2B, CEMIP, CEP112, CERCAM, CERS4, CFAP126, CGAS, CGB1, CGB2, CGB3, CGB5, CGB7, CGB8, CHAC1, CHADL, CHMP1B, CHRNA2, CHRNA6, CHRNB3, CHST3, CHST6, CILP2, CIROZ, CKAP4, CLIC3, CLMB, CLPSL1, CNGA3, CNIH2, CNNM3, COL16A1, COL17A1, COL3A1, COL4A4, COL4A6, COL6A1, COL9A2, COL9A3, COQ8A, CPT1A, CRIM1, CRTAP, CRYBG2, CSGALNACT1, CSMD3, CSN2, CST7, CTSE, CXCL11, CYFIP2, CYGB, CYP1A1, CYP1B1, CYP24A1, CYP2A6, CYP2A7, CYP4A11, CYP4A22, CYP4F22, DCBLD2, DDIT4, DDX60, DDX60L, DENND1A, DEPP1, DHRS9, DHX32, DIO2, DIRAS1, DLL4, DLX4, DLX5, DNAH11, DNAH9, DNASE1L1, DNASE1L2, DNM3, DOK3, DOK4, DPPA2, DPPA3, DPYD, DSC3, DSG3, DUOXA1, DUSP1, DUSP4, DYNLT2B, DYNLT3, DYRK1B, EBF3, EBI3, EBLN1, ECM1, EDN2, EEF1A2, EFHD1, EFNB2, EGFL7, EGR1, EGR2, EGR3, EGR4, EHD2, EHF, ELFN2, EML1, EML2, EML6, EMP1, EMP3, EN2, ENO2, ENPP2, ENTREP1, EPAS1, EPHA2, EPS8L1, EREG, ERICH4, ERO1A, ERO1B, ERRFI1, ERVV-2, EXOC1L, EXPH5, F12, F2RL1, F9, FAAH, FAM107B, FAM124B, FAM151A, FAM177B, FAM43A, FANK1, FBN2, FCMR, FDCSP, FDFT1, FERMT1, FFAR2, FGF1, FGFBP1, FGFBP2, FHDC1, FHOD3, FIBCD1, FLNC, FLRT3, FLT1, FMNL1, FNDC3B, FOS, FOSB, FOSL1, FOSL2, FOXC1, FOXS1, FREM3, FRMD3, FRMPD4, FSCN1, FSHB, FURIN, FXYD5, FZD7, G6PD, GABBR1, GABRG1, GABRR3, GALNT14, GALNT6, GALR1, GATA2, GATA3, GBP3, GBP4, GCNT3, GDF5, GFPT1, GHRH, GHRL, GJA1, GJB4, GLIPR2, GLT1D1, GOLT1A, GPAT3, GPC1, GPNMB, GPR15, GPR15LG, GPR161, GPR37L1, GPRC5A, GPX8, GRAMD1B, GRAMD2A, GRB10, GRIK3, GRIN3B, GRIP2, GRK5, GSN, GZF1, HABP4, HACD1, HAND1, HAO1, HAP1, HAS1, HCK, HECA, HERC5, HES2, HES5, HEY1, HHIPL2, HID1, HKDC1, HMOX1, HMX3, HOGA1, HOXA13, HOXB4, HOXB5, HOXB6, HOXB8, HOXB9, HOXD13, HSPB8, HTR1F, HTRA3, IBTK, ID1, ID3, IER2, IFIT2, IFITM1, IGF2, IGFALS, IGFBP4, IGFN1, IL11, IL1B, IL21R, IL2RG, IL32, IL33, IL7R, INHBE, INSRR, IQGAP1, IQSEC2, ITGA2, ITGA5, ITGAL, ITGB4, ITGB5, ITGB6, ITGB7, ITIH3, ITPR3, ITSN1, JAK3, JDP2, JOSD1, JUN, KCNC4, KCNG1, KCNH2, KCNH5, KCNIP3, KCNJ12, KCTD12, KDELR3, KDM8, KIF21B, KIF3C, KITLG, KLF13, KLF17, KLF2, KLHDC7B, KLK10, KLK3, KLRG2, KMO, KNDC1, KRT13, KRT20, KRT23, KRT38, KRT78, KRT80, KRT81, KRT83, KRT86, KRT9, KRTAP5-5, LAMA3, LAMA4, LAMC2, LAMP3, LATS2, LBH, LCNL1, LCT, LDLR, LGALS1, LGALS3, LGMN, LHX2, LHX3, LHX9, LIMCH1, LIPH, LMO2, LOC107983987, LONRF2, LOX, LPAR3, LPAR5, LRCH1, LRP1, LRP8, LRRC10B, LRRC3B, LRRC66, LRRN2, LTBP1, LTC4S, LUZP2, LY96, MAB21L4, MAFA, MAFK, MAP3K20, MAP3K8, MARVELD1, MASP2, MATN2, MCEMP1, MCTP1, MDFI, MDFIC, MDGA1, MEOX1, MERTK, MGAT5, MGLL, MICA, MIMS2, MKX, MLXIPL, MMP1, MMP15, MMP17, MMP19, MMP26, MMP7, MMRN2, MN1, MOCOS, MPC1, MROH5, MS4A8, MSC, MSMO1, MSX1, MT1A, MTCL1, MUCL1, MXD4, MYEOV, MYH4, MYL10, MYL3, MYL5, MYO1E, MYO7A, MYOF, MYT1L, NAB2, NAIP, NAV3, NBL1, NCALD, NDRG2, NECAB2, NECTIN2, NELL1, NES, NEURL1, NEURL1B, NEUROG3, NFATC1, NFATC2, NFIL3, NGFR, NIBAN1, NKX2-2, NMRK2, NMU, NOD2, NOG, NOS3, NOTCH3, NPAS4, NPC1, NPR1, NR3C1, NRP1, NRXN3, NTF4, NTN1, NTN4, NUFIP2, OAS1, OASL, ODF4, OLFML2A, OLFML2B, OLFML3, ONECUT3, OR4C6, OR51G2, OR51S1, OR52R1, OSBPL1A, OSBPL6, OSCAR, OTOP2, P2RY2, PACS1, PADI3, PAQR5, PARD6A, PAX4, PBLD, PCGF5, PCK2, PDE5A, PDE8B, PDZK1, PDZRN4, PECAM1, PEPD, PERM1, PFKP, PGM2L1, PHEX, PIP5KL1, PITPNM1, PITX1, PIWIL4, PLA2G1B, PLA2G4A, PLA2G4F, PLAUR, PLCD3, PLCG2, PLCH2, PLCXD1, PLD1, PLEKHA2, PLEKHB1, PLEKHG1, PLEKHH2, PLEKHN1, PLG, PLPPR3, PLTP, PLXNC1, PNLIPRP1, PNPLA1, PNPLA7, POC1B, PODN, PODNL1, PODXL, POF1B, POLN, POTEC, POTEM, POU2F3, PPEF1, PPM1M, PPP1R14C, PPP1R3G, PPP2R2B, PPY, PRADC1, PRAMEF1, PRAMEF2, PRDM1, PRDM16, PRELP, PROC, PROCR, PRR29, PRSS22, PRSS23, PRSS8, PSTPIP1, PTAFR, PTGDS, PTGS1, PTGS2, PTPN14, PTPN5, PTPRB, PTPRJ, PTPRU, PTPRZ1, PYY, QDPR, QRFPR, QSOX1, RAB26, RAB27B, RAB31, RAB33A, RAB3D, RAD21L1, RAET1L, RAPGEF2, RARG, RASA4, RASA4B, RASSF5, RBCK1, RBM3, RBMS2, RBP7, RECK, REN, REST, RETNLB, RFX4, RGCC, RGS20, RHBDF1, RHOB, RHOC, RHOF, RIMS3, RIN1, RIPOR3, RNF135, RNF19B, RNF223, RPS6KA2, RRAS, RTN4R, S100A11, S100A14, S100A16, S100A3, S100P, S1PR5, SACK1B, SAMD11, SBSN, SCD, SCRN1, SCUBE1, SEC11C, SEC23A, SECTM1, SEMA3A, SEMA3B, SEMA3C, SEMA4B, SEMA6B, SEMA6C, SEMG2, SERPINB2, SERPINB5, SERPINB6, SERPINB8, SERPINB9, SERPINE2, SERPINF2, SERPINH1, SESN2, SETD7, SFN, SGCB, SGK1, SHC4, SHH, SHISAL1, SHISAL2B, SHROOM4, SIPA1L2, SIX4, SLAMF9, SLC12A4, SLC13A3, SLC14A2, SLC16A13, SLC16A3, SLC16A5, SLC18A2, SLC22A7, SLC22A8, SLC25A29, SLC25A30, SLC25A43, SLC29A4, SLC2A9, SLC30A2, SLC34A1, SLC39A2, SLC41A1, SLC46A3, SLC49A3, SLC4A7, SLC51A, SLC52A1, SLC5A1, SLC5A4, SLC6A9, SLC7A11, SLC7A3, SLITRK3, SLITRK6, SMAD6, SMIM10L2A, SMOC2, SMTNL1, SNAI3, SNX25, SOCS2, SORBS3, SP100, SP6, SP9, SPAG1, SPAG9, SPANXA1, SPANXA2, SPANXB1, SPATA21, SPATA31A1, SPATA31A3, SPATA31A6, SPATA31A7, SPATA45, SPHK1, SPHK2, SPIRE1, SPMIP5, SPOCK2, SPRR3, SQLE, SRPX, SRRM3, ST18, STARD9, STATH, STC1, STC2, STK10, STN1, SULT2B1, SWAP70, SYNGR3, SYP, SYT12, SYTL5, TACSTD2, TAMALIN, TARS1, TCEAL1, TCIM, TCTA, TEAD2, TEC, TECPR1, TENM2, TENT5A, TENT5C, TEX54, TGFA, TGFB3, TGFBI, TH, THBD, THEM5, THSD4, TIMP1, TINCR, TLCD2, TLR6, TM4SF19, TM6SF1, TMC6, TMC8, TMEM132B, TMEM139, TMEM154, TMEM156, TMEM198, TMEM200B, TMEM221, TMEM266, TMEM72, TMEM86B, TMIE, TMOD1, TMPRSS6, TMSB10, TMSB4X, TNFRSF10A, TNFRSF10B, TNFRSF12A, TNFRSF1A, TNFRSF1B, TNFRSF21, TNFRSF6B, TNFRSF8, TNFRSF9, TNNT1, TNNT3, TNR, TNRC6C, TNS4, TPM4, TRABD2A, TRH, TRIB3, TRIM5, TRNP1, TRPV4, TSNARE1, TSPAN2, TSPAN5, TTL, TTYH2, TUBAL3, TUBB1, TUBB6, TWIST1, TYRO3, UBE2E3, UBE2L6, UMOD, UNC13D, UNC5B, UNC5C, USP20, USP28, USP32, UTS2, VAT1, VCAN, VEGFC, VENTX, VSIG10L, WDFY1, WLS, WNT1, XPOT, YAP1, ZFP57, ZFPM1, ZIC5, ZNF114, ZNF467, ZNF469, ZNF512B
